Source: Rummagene, which extracts columns of genes from supplementary tables. Genes are given as human symbols even where the study used another organism, and not in the table's order.

Genes (18): MANBA, CD226, COG6, PTPN2, SNAPC4, SPPL2C, FUT2, TMEM39A, IL18RAP, CRHR1, LNPEP, UBE2L3, IRF5, LIME1, TNFSF15, UBAC2, CD80, IKZF3
Column: fgene-09-00139.nxml--Target_gene
Caption: the binding sites of 86 miRNAs predicted to target mRNAs of 18 genes (Table **2**)  MiRSNPs associated with autoimmune diseaseIL18RAPTMEM39ACD80MANBALNPEPIRF5TNFSF15SNAPC4COG6UBAC2IKZF3CRHR1SPPL2CPTPN2CD226FUT2LIME1UBE2L3

Genes (12): COG6, SNAPC4, FUT2, IRF5, LIME1, LNPEP, CD226, CRHR1, MANBA, IKZF3, UBE2L3, IL18RAP
Column: Table_2.XLSX-Sheet1-Unnamed_1
Caption: our results with publicly available eQTL data from the GTEx project (Lonsdale et al., **2**)  Click here for additional data file

Genes (20): IL18RAP, IRF5, CD226, CD80, CRHR1, TMEM39A, TNFSF15, NDFIP1, PTPN2, UBAC2, LNPEP, COG6, UBE2L3, FUT2, SPPL2C, IKZF3, LIME1, PNKD, MANBA, SNAPC4
Column: Table_1.XLSX-Sheet1-Unnamed_8
Caption: also included miRSNPs that were in high LD (r2 ≥ 0.8 and D' = **1**)  Click here for additional data file

Paper: PMC5932181
